Source: Rummagene, which extracts columns of genes from supplementary tables. Genes are given as human symbols even where the study used another organism, and not in the table's order.

Genes (6): AIM2, NLRC4, NLRP3, TLR3, RIGI, IFIH1
Column: vaccines-13-00970.nxml-Table_1-Specific_Receptor

Paper: PMC12474334
